Paper: PMC5608075
Source: Rummagene, which extracts columns of genes from supplementary tables. Genes are given as human symbols even where the study used another organism, and not in the table's order.

Column: v1.xml-Table_2-Gene
Genes (5): MLH1, MSH2, MSH3, MSH6, PMS2

Column: v1.xml-Table_3-Gene
Genes (6): MLH1, MLH3, MSH2, MSH3, MSH6, PMS2
